Source: Rummagene, which extracts columns of genes from supplementary tables. Genes are given as human symbols even where the study used another organism, and not in the table's order.

Genes (30): AIRE AJUBA AP4B1 CCL17 CDC42 CEACAM16 COG5 DCLRE1B DNAJC5G HECTD3 IFT74 KIAA1549 MLANA MOV10 MPV17 PSMB11 PTPN22 RAB33B SLC7A8 SRGAP2 STT3B SUPT7L SYT10 TMEM98 TRIM54 TXN UCN WNT4 YTHDC2 ZC3HAV1
Column: fgene-10-00273.nxml--Gene
Caption: 93 selective sweep regions with extremely low ZHp Z-scores (ZHp-scores ≤-6) as indicated in **Table 6**  List of genes within SNP enriched genomic regions in the top 100 kb windowAfrikanerMOV10MPV17UCNTRIM54DNAJC5GWNT4CDC42MLANAKIAA1549HECTD3DrakensbergerYTHDC2DCLRE1BAP4B1PTPN22ZC3HAV1PSMB11AJUBASLC7A8IFT74SUPT7LNguniRAB33BSYT10STT3BCEACAM16SRGAP2TMEM98CCL17TXNCOG5AIRE

Paper: PMC6452414
